Paper: PMC10638677
Source: Rummagene, which extracts columns of genes from supplementary tables. Genes are given as human symbols even where the study used another organism, and not in the table's order.

Column: v1.xml-Table_4-Subjects
Genes (10): ANKRD13A MYOD1 HTRA3 DDAH1 ADARB2 PSMC1 SH3BGRL2 MAP9 NEUROG1 C1QL1
